Gene lists read by software from the paper's tables and supplementary files (Rummagene). Names were converted to human gene symbols, whatever the organism studied; row order is not kept.

Genes (7): ADAM12, ADAMTS5, COL1A1, MMP1, MMP13, MMP3, TOP1
Column: main.nxml--Gene
Caption: out of the four TIMPs also showed similar responses to strain and TGFβ (see **Table 2**)  Comparison of changes in gene expression with strain and TGFβ. Fold changes with strain and TGFβ were calculated compared to controls (non-strained and non-treated with TGFβ). Increases in gene expression are represented by +, decreases in gene expression are represented by −TGFβADAMTS1ADAMTS2ADAMTS3ADAMTS4ADAMTS5ADAMTS6ADAMTS7ADAMTS9ADAMTS10ADAMTS12ADAMTS13ADAMTS14ADAMTS16ADAMTS17MMP1MMP2MMP3MMP7MMP8MMP9MMP10MMP11MMP13MMP14MMP15MMP16MMP17MMP19MMP23MMP24MMP27TIMP1TIMP2TIMP3TIMP4AggrecanBiglycanDecorinLumicanVersicanFibronectinCOMPFibrillinLink proteinThrombospondinCOL1A1COL3A1COL12A1COL14A1

Genes (39): ADAMTS1, ADAMTS10, ADAMTS12, ADAMTS13, ADAMTS14, ADAMTS16, ADAMTS17, ADAMTS2, ADAMTS3, ADAMTS4, ADAMTS5, ADAMTS6, ADAMTS7, ADAMTS9, COL12A1, COL14A1, COL1A1, COL3A1, COMP, MMP1, MMP10, MMP11, MMP13, MMP14, MMP15, MMP16, MMP17, MMP19, MMP2, MMP24, MMP27, MMP3, MMP7, MMP8, MMP9, TIMP1, TIMP2, TIMP3, TIMP4
Column: main.nxml--Unnamed_0

Paper: PMC3898605
